Paper: PMC10236151
Gene lists read by software from the paper's tables and supplementary files (Rummagene). Names were converted to human gene symbols, whatever the organism studied; row order is not kept.

Column: can-22-0370_table_s1_s2_suppst1_-_st2.docx-0-Symbol
Caption: Table S1: Genes enriched in tumor macrophages, Table S2: The methylation of RASGAPs in human colorectal cancer (TCGA)  Click here for additional data file
Genes (30): ANOS1 APOE COL8A2 CCL7 CYBB CD68 MSR1 ATG7 ME1 COLEC12 PTGDS CTSK SGMS1 DNASE2B PCOLCE2 GM2A BCAT1 MS4A4A SCARB2 FDX1 CD163 CXCL5 CHI3L1 EMP1 RAI14 CHIT1 CD84 FN1 CLEC5A GPC4

Column: can-22-0370_table_s1_s2_suppst1_-_st2.docx-1-Gene_symbol
Caption: Table S1: Genes enriched in tumor macrophages, Table S2: The methylation of RASGAPs in human colorectal cancer (TCGA)  Click here for additional data file
Genes (11): RASA1 RASAL1 IQGAP3 RASA2 NF1 IQGAP2 RASAL2 SYNGAP1 IQGAP1 RASA3 DAB2IP

Column: 1800.pdf-5-BRAFV600E
Genes (10): SYNGAP1 RASAL1 IQGAP1 IQGAP2 NF1 RASA1 RASA2 DAB2IP RASA3 RASAL2
